Source: Rummagene, which extracts columns of genes from supplementary tables. Genes are given as human symbols even where the study used another organism, and not in the table's order.

Genes (112): AAMDC ACAA2 APOO ATP5F1E ATP5IF1 ATP5MC1 ATP5MC3 ATP5ME ATP5MG ATP5MJ ATP5MK ATP5PF AURKAIP1 BLOC1S1 BOLA3 C19orf53 CHCHD2 CLYBL COMMD9 COPS6 COX14 COX16 COX5B COX6B1 COX6C COX7A2 COX7B COX7C COXFA4 DCTN3 DDT DECR1 DNPH1 ETFB GADD45GIP1 HYPK IDH3B ISOC2 LSM3 LSM4 MICOS13 MRPL21 MRPL23 MRPL24 MRPL37 MRPL40 MRPL41 MRPL51 MRPL52 MRPL57 MRPL58 MRPS18A MRPS22 MRPS24 MRPS28 MRPS7 MYL6B NAA38 NAXE NDUFA1 NDUFA11 NDUFA12 NDUFA3 NDUFA7 NDUFA8 NDUFA9 NDUFAF5 NDUFB10 NDUFB11 NDUFB3 NDUFB5 NDUFB8 NDUFB9 NDUFS2 NDUFS3 NDUFS4 NDUFS5 NDUFS6 NDUFS7 NDUFS8 NDUFV1 NEDD8 NTPCR PARK7 PCCB PHB1 PHPT1 PHYH PMVK POLR2J PSMA7 PSMB6 PXMP2 RBKS RBX1 SDHB SDHC SLIRP SMIM19 SMIM26 SNRNP25 SPRYD4 SUCLG1 TIMM8B TMEM120A TSLIG1 TXN2 UQCC2 UQCR10 UQCRB UQCRC1 UQCRQ
Column: 452891.f1.xlsx-Common-symbol
Caption: We added “Gene list of co-expressed with MRCs” in the Supplementary Material

Genes (1229): AARSD1 ABCC5 ABCD3 ABCF3 ABITRAM ABLIM1 ABLIM3 ABO ABRA ABRAXAS2 ACAD8 ACADM ACADS ACADSB ACADVL ACAT1 ACO2 ACOT11 ACOT13 ACOT2 ACOX1 ACSL1 ACSS2 ACTA1 ACTC1 ACTN2 ACTN3 ACTR1B ACY1 ADCY9 ADHFE1 ADI1 ADK ADPRHL1 ADSL ADSS1 AFAP1L1 AFG3L2 AGBL1 AGL AGMAT AGPAT3 AIFM1 AIMP2 AK1 AK3 AK4 AKAP1 AKR1B1 AKT1S1 ALAS1 ALDH2 ALDH4A1 ALDOA ALKBH5 ALKBH7 ALPK2 ALPK3 AMACR AMOTL1 AMPD1 ANAPC11 ANAPC13 ANAPC15 ANK1 ANKMY1 ANKRD1 ANKRD2 ANKRD23 ANKRD37 ANKRD9 ANO5 AOPEP AP5M1 AP5S1 APEH APOBEC2 APOOL ARIH2 ARK2N ARL5A ARMH3 ASAH1 ASB10 ASB11 ASB12 ASB15 ASB2 ASB5 ASB8 ATAD1 ATE1 ATF7 ATG10 ATP1B4 ATP2A1 ATP2A2 ATP5F1A ATP5F1D ATP5MC2 ATP5MF ATP5PB ATP5PD ATP5PO ATP6V0A4 ATP6V1D ATPAF1 ATPAF2 ATXN7L2 AUH BAD BAG1 BAG3 BCAR3 BCKDK BCL2L13 BCL7B BCO2 BDH1 BEST3 BIVM BLCAP BNIP3 BTBD1 BTBD6 BUD23 BZW2 C10orf71 C15orf61 C19orf12 C1orf53 C22orf39 C5orf22 C6orf136 CA3 CAB39 CACNA1S CACNB1 CACNG1 CACNG6 CALML6 CAMK2D CAND2 CAP2 CAPZA2 CARM1 CASQ1 CASQ2 CASR CAV3 CCDC124 CCDC28B CCDC43 CCDC51 CCDC9B CDC34 CDC37L1 CDC5L CDH16 CDIN1 CDK16 CDPF1 CEP85 CES2 CFL2 CHCHD1 CHCHD10 CHCHD3 CHCHD4 CHMP1B CHP1 CHRNA1 CHRNB1 CHRNB4 CIAO2B CIART CISD1 CISD3 CKM CKMT2 CLASP1 CLCN1 CLCNKB CLDN12 CLIC5 CLIP1 CLNK CLPP CLPX CLTB CLTCL1 CMBL CMC1 CMC2 CMYA5 CNGA1 CNNM4 CNTNAP3 COA3 COA6 COL4A4 COMMD1 COMMD3 COMMD7 COPS4 COPS5 COPS7A COPS9 COQ10A COQ2 COQ3 COQ5 COQ6 COQ7 COQ8A COQ9 CORIN CORO6 COX10 COX17 COX4I1 COX5A COX6A2 COX7A1 CPEB3 CPEB4 CPT1B CPT2 CPTP CRADD CRAT CRIP2 CRLS1 CRY2 CRYAB CS CSDE1 CSNK2A1 CSRP3 CUEDC1 CUL5 CUTC CWC15 CYB5R1 CYC1 CYCS CYP2J2 DAG1 DAND5 DARS2 DBI DCAF5 DCAF6 DCTPP1 DCUN1D2 DCXR DDIT4L DDX1 DEPTOR DES DESI1 DEXI DGCR6 DGLUCY DHRS11 DHRS7C DHX32 DLAT DLD DMAC1 DMAC2 DMAC2L DMD DMPK DMRT2 DNAJA2 DNAJA3 DNAJB4 DNAJB5 DNAJB6 DNAJC11 DNAJC15 DNAJC19 DNAJC21 DNASE1L1 DOK5 DOK7 DPP9 DRC8 DSC2 DUSP26 DUSP3 DVL1 DYSF EARS2 EBAG9 ECH1 ECHS1 ECI1 ECI2 ECSIT EEF1A2 EGF EGLN1 EIF1AY EIF2B2 EIF3J EIF3K ELOC EMC4 EMC6 EMC8 EMX1 ENAM ENDOG ENO3 ENSA EPB41L4A EPM2A EPS15L1 ERAL1 ERCC1 ESRRB ESRRG ETFA ETFDH ETFRF1 EXOSC5 EYA4 F8 FABP3 FAHD1 FAM162A FAM174A FASTK FASTKD1 FASTKD4 FASTKD5 FBP2 FBXL17 FBXO3 FBXO32 FBXO40 FDX1 FEM1A FEZ2 FGF11 FGGY FH FHL1 FHL3 FHOD3 FILIP1 FITM1 FITM2 FKBP3 FLNC FNDC5 FRAS1 FREM2 FRMD3 FSD2 FUNDC2 FUT6 FXR1 GADL1 GALNT14 GAMT GAPDH GATB GATD3 GBA2 GBE1 GCAT GCDH GDE1 GET3 GFM1 GFM2 GGACT GHITM GHRH GIPC1 GLIS1 GLO1 GLRX2 GLRX3 GLRX5 GLTPD2 GMPR GNA11 GNPAT GOT1 GOT2 GPC1 GPD1L GPI GPN3 GPS1 GPT GPT2 GRB14 GRHPR GRIP2 GRPEL1 GRSF1 GSTM4 GSTO1 GTF2F2 GTF2IRD1 GTF3C6 GTPBP6 GTPBP8 GUF1 GYS1 H2AZ2 HACD1 HACL2 HADH HADHA HADHB HAGH HAND1 HAPSTR1 HAX1 HCCS HCFC1R1 HDHD5 HDIP1 HEMK2 HIBADH HIF1AN HIGD1A HIGD2A HINT2 HJV HMGCL HNRNPM HOGA1 HOMER1 HOMER2 HOXB1 HRC HSDL2 HSF1 HSPA9 HSPB2 HSPB3 HSPB6 HSPB7 HSPB8 HSPE1 IARS2 ICMT IDH2 IDH3A IDH3G IDI2 IFNL1 IFRD2 IGSF22 IGSF3 IL36A ILRUN IMMP1L IMMT IMP4 IPO7 ISCA2 ISCU ITGA7 ITGB1BP2 ITGB6 JPH1 JPH2 KANK1 KBTBD12 KCMF1 KCNA7 KCNG2 KCNJ1 KCNJ12 KEAP1 KGD4 KIAA1191 KIF12 KIF1B KIF1C KLF9 KLHDC7A KLHL18 KLHL21 KLHL24 KLHL34 KLHL40 KLHL41 KLRG2 KPNA1 KPNA3 KPNA4 KRABD2 KREMEN1 KRT3 KRT36 KRT76 KRT84 KTN1 L2HGDH LACTB LACTB2 LAMTOR5 LAPTM4B LARP4 LCN1 LDB3 LDHA LDHD LENG1 LGALSL LIAS LMO7 LMOD3 LONP1 LPL LRRC2 LRRC20 LRRC39 LRRC47 LRRC66 LRRFIP2 LSM1 LSM10 LSM12 LSMEM1 LTAP1 LYG2 LYPLAL1 LYRM1 LYRM2 LYRM7 MACROD1 MAD2L1BP MALSU1 MAP2K2 MAP2K6 MAP3K7CL MAPDA MAPK12 MAPKAP1 MAPKAPK3 MAST2 MAST4 MB MCAT MCCC1 MCRIP2 MCRS1 MCUR1 MDH1 MDH2 MECR MED11 MED14 MED9 MEF2A METTL21C METTL5 MFN2 MGLL MGST3 MICU2 MIEF2 MIMS1 MIOX MIPEP MKKS MLF1 MLIP MLX MLYCD MMACHC MN1 MNAT1 MOCS2 MPC1 MPC2 MPV17L2 MRPL1 MRPL10 MRPL12 MRPL13 MRPL14 MRPL15 MRPL16 MRPL19 MRPL2 MRPL20 MRPL27 MRPL30 MRPL33 MRPL34 MRPL35 MRPL36 MRPL38 MRPL4 MRPL44 MRPL46 MRPL47 MRPS10 MRPS12 MRPS15 MRPS16 MRPS17 MRPS18B MRPS18C MRPS2 MRPS23 MRPS25 MRPS26 MRPS27 MRPS30 MRPS31 MRPS33 MRPS35 MRPS5 MRPS9 MRS2 MSRB2 MSS51 MSTN MT-ATP6 MT1X MTCH2 MTCP1 MTERF3 MTFMT MTFP1 MTFR1L MTHFD1 MTHFR MTIF2 MTIF3 MTLN MTOR MTRES1 MTRF1L MTRR MTUS2 MTX2 MUL1 MUSTN1 MYADML2 MYBPC1 MYBPC2 MYBPC3 MYBPH MYF5 MYF6 MYH1 MYH14 MYH2 MYH4 MYH6 MYH7 MYH7B MYH8 MYL1 MYL10 MYL11 MYL12A MYL2 MYL3 MYL4 MYL5 MYL7 MYLK2 MYLK3 MYLK4 MYO18A MYO18B MYOD1 MYOM1 MYOM2 MYOM3 MYOT MYOZ1 MYOZ2 MYOZ3 MYPN NAA20 NAA30 NALF2 NAPA NDFIP2 NDUFA10 NDUFA13 NDUFA2 NDUFA5 NDUFA6 NDUFAB1 NDUFAF1 NDUFAF2 NDUFAF4 NDUFAF6 NDUFAF8 NDUFB1 NDUFB2 NDUFB4 NDUFB6 NDUFB7 NDUFC1 NDUFC2 NDUFS1 NDUFV2 NDUFV3 NEB NEBL NECAB3 NECTIN1 NEURL2 NEXN NF2 NFE2L1 NFS1 NFU1 NFYC NHSL1 NIPSNAP2 NIPSNAP3B NKX2-5 NMNAT1 NMRK2 NNT NOL3 NOL7 NOP16 NPAS2 NPEPPS NPHS2 NPLOC4 NPPA NPPB NPVF NQO2 NR1H2 NR2F6 NR4A3 NRAP NRTN NTF4 NTMT1 NUBP2 NUDT19 NUDT22 NUDT4 NUDT6 OAZ1 OBSCN OGDH OGFOD1 OPA3 OPLAH OPTN OTUD1 OXCT1 P2RY2 PABIR1 PACSIN3 PALMD PANK1 PANK4 PARG PARVB PCNT PDAP1 PDE4D PDE4DIP PDHA1 PDHB PDHX PDK2 PDK4 PDLIM3 PDLIM5 PDSS1 PEBP4 PERM1 PEX7 PFDN1 PFKM PGAM2 PGK1 PGM1 PGP PHKA1 PHKG1 PHTF2 PINK1 PITX2 PKIA PKM PKP2 PLA2G12A PLA2G15 PLAA PLAAT1 PLCD4 PLEC PLEKHA1 PLEKHN1 PLGRKT PLN PLPBP PLPP7 PMPCA PNPLA4 PNPO POLDIP2 POLR1G POLR2E POLR2L POLR3K POMP POPDC1 POPDC2 POPDC3 PPARA PPARGC1A PPARGC1B PPID PPIF PPIL1 PPM1A PPP1CB PPP1R14C PPP1R16A PPP1R1A PPP1R2 PPP1R3A PPP1R3C PPP2CA PPP2R3A PPP2R3B PPTC7 PRADC1 PRDM12 PRDX1 PRDX3 PRDX5 PRKAA2 PRKAB2 PRKACA PRKAG1 PRKAG2 PRKAG3 PRKAR2A PRKCQ PRKG1 PRODH2 PRRG2 PSEN2 PSMB5 PSMC1 PSMC2 PSMC3 PSMC6 PSMD1 PSMD11 PSMD12 PSMD14 PSMD2 PSMD3 PSMD4 PSMD7 PSMD8 PSME3 PTCD3 PTDSS1 PTGES2 PTGR2 PTGR3 PTP4A1 PTP4A3 PTPA PTPN3 PTPRM PTS PUDP PXDNL PYGM PYM1 RAB12 RAB21 RAB2A RAB4A RAB7A RABGGTB RAD23A RAET1E RAPSN RBM18 RBM20 RBM24 RCC1L RDH14 REPIN1 RETREG1 RGS9BP RHCG RHEB RHOQ RILP RILPL1 RITA1 RMDN1 RMND5A RNF10 RNF115 RNF123 RNF207 RNF5 RNLS RORC RP9 RPL3L RPP14 RPP25L RPUSD4 RRAD RRAGD RRM2B RTN2 RTN4IP1 RYR1 RYR2 S100A1 SACK1B SAMD4A SAMM50 SAR1B SARS2 SBDS SCN4A SCN5A SCO1 SDHA SDHAF3 SDHD SDR39U1 SELENOK SEMA6C SERPINA2 SESN1 SETD3 SFXN4 SGCA SGCB SGCD SGCG SH3BGR SIAE SIM1 SIM2 SIRT4 SIRT5 SIX1 SLC16A1 SLC16A10 SLC16A7 SLC19A2 SLC22A12 SLC22A5 SLC22A8 SLC25A11 SLC25A12 SLC25A20 SLC25A26 SLC25A3 SLC25A30 SLC25A34 SLC25A4 SLC25A46 SLC29A2 SLC2A12 SLC2A4 SLC30A2 SLC30A9 SLC33A2 SLC35A4 SLC35B1 SLC35F6 SLC41A1 SLC47A2 SLC49A4 SLC5A1 SLC5A2 SLC6A18 SLC6A8 SLCO5A1 SLN SMCO1 SMDT1 SMG5 SMIM20 SMPX SMTNL1 SMTNL2 SMUG1 SMYD1 SNAP29 SNAPC5 SNAPIN SNRNP35 SNTA1 SNU13 SPAG7 SPTBN5 SRL SRPK3 SRXN1 ST3GAL6 STAC3 STARD7 STAU2 STBD1 STK25 STOML2 STRADB STUB1 SUCLA2 SUOX SUPV3L1 SUSD4 SYNM SYNPO SYNPO2L SYPL2 TACC2 TACO1 TADA2B TAL2 TARS2 TBC1D14 TBC1D4 TBC1D7 TBCE TBX15 TBX5 TCAIM TCAP TCEA3 TEAD1 TEAD4 TECRL TGM1 TGM3 TGM5 THAP4 THBS4 THEM6 THNSL2 THOC7 TIGD5 TIMM10 TIMM13 TIMM17A TIMM17B TIMM21 TIMM22 TIMM44 TIMM50 TIMM8A TIMMDC1 TLE5 TM7SF2 TMEM11 TMEM126A TMEM129 TMEM141 TMEM143 TMEM14B TMEM150A TMEM177 TMEM182 TMEM186 TMEM203 TMEM207 TMEM223 TMEM252 TMEM38A TMEM38B TMEM52 TMEM65 TMEM69 TMEM70 TMEM88 TMLHE TMOD1 TMT1B TNNC1 TNNC2 TNNI1 TNNI2 TNNI3 TNNI3K TNNT1 TNNT2 TNNT3 TOB1 TOGARAM2 TOM1 TOM1L2 TOMM40 TOMM40L TOMM5 TOMM70 TPCN1 TPD52L1 TPM2 TPM3 TPMT TRAF6 TRAP1 TRDN TRIM54 TRIM55 TRIM63 TRIM7 TRMT10C TRPT1 TRPV3 TSFM TSG101 TSR3 TST TTC4 TTN TUBA8 TUFM TUSC2 TWF2 TXLNB TXNL1 TXNL4A TYRP1 UBAC1 UBE2A UBE2B UBE2D1 UBE2D4 UBE2E3 UBE2F UBE2G1 UBE2H UBE2M UBE3A UBE3B UBFD1 UBL4A UBR3 UCHL5 UCP3 UFSP2 UGP2 UNC13B UNC45B UNC93A UQCC1 UQCC4 UQCR11 UQCRC2 UQCRFS1 USF3 USO1 USP13 USP2 USP28 USP38 USP9X UTP11 VCF2 VDAC1 VDAC2 VDAC3 VEGFB VEZT VGLL2 VLDLR VPS13A VPS26C VPS37A VPS4A VTA1 VTI1B VWA8 WASL WBP4 WDR12 WDR18 WDTC1 WFDC13 WIPI1 WNT9B WWP1 XIRP1 XIRP2 XPO4 XTBD1 YAF2 YIPF4 ZBED1 ZBTB16 ZBTB43 ZC3H12C ZC3HC1 ZDHHC24 ZFP3 ZMAT5 ZNF106 ZNF358 ZNF593 ZNF629 ZNF672 ZNF710 ZNF768 ZNF770 ZNF784 ZRANB1 ZYG11B
Column: 452891.f1.xlsx-Only_in_tissues-symbol
Caption: We added “Gene list of co-expressed with MRCs” in the Supplementary Material

Genes (121): ACOT8 ANAPC16 AP2S1 APRT ARSL ATRAID BABAM2 BCAP31 BST2 CCDC167 CETN2 CHID1 CHMP2A CHMP4A COMMD6 COX7B2 CTSH CUEDC2 CUTA DAD1 DECR2 DGUOK DHRS4 DHRS7B DPAGT1 DPM3 EIF3H EMC7 ETHE1 FAHD2A FAU FBP1 FIBP FKBP2 FUCA1 FUCA2 GPHRB GPX1 GSTK1 GSTZ1 GTF2H5 H2AJ HSBP1 HSD17B10 ICAM3 MGMT MRPL11 MRPL48 MRPL54 MRPS21 NDUFAF3 NHP2 NIT2 NME2 NOP10 NSMCE1 NT5C3B NTHL1 OSGEP PARL PCBD1 PDZD11 PEMT PFDN5 PIN4 PLAAT4 POLR2F POLR2G PPP1R7 PRCP PSENEN PSMB3 PSME1 PSME2 PSME3IP1 RAB13 RARRES2 RER1 REX1BD RIDA RNASET2 ROMO1 RPL12 RPL14 RPL22 RPL29 RPL32 RPL38 RPS10 RPS19 RPS21 RPS29 RTF2 S100A13 SELENOW SERPINA6 SF3B5 SIL1 SNF8 SNRPD2 SSR4 STYXL1 TCEAL4 TMA7 TMEM160 TMEM205 TMEM230 TMEM256 TRAPPC5 TRMT112 TXNDC17 UBA52 UXT VAMP5 VPS25 WASHC3 WDR83OS YBEY ZCRB1 ZMAT2 ZNHIT1
Column: 452891.f1.xlsx-Only_in_chemicals-symbol
Caption: We added “Gene list of co-expressed with MRCs” in the Supplementary Material

Paper: PMC4095669
